Gene lists read by software from the paper's tables and supplementary files (Rummagene). Names were converted to human gene symbols, whatever the organism studied; row order is not kept.

Genes (26): AQP4, AQP5, BAAT, C5, CAV1, CCL20, CDH2, COL1A1, CST6, CXCL2, DKK3, FOS, FZD2, PDPN, PGC, PI3, PRSS2, SCTR, SFTPA2, SLCO2A1, SOD2, ST3GAL5, TCF7L1, TGFB1, TP63, WNT4
Column: pgen.1003513.s019.doc-0-Target_Gene
Caption: (Invitrogen), followed by qRT-PCR using SYBR green (BioRad, Hercules, CA) with primers listed in **Table S2**  qRT-PCR primers used in this study.(DOC)  Click here for additional data file

Paper: PMC3688557
